Paper: PMC10820750
Gene lists read by software from the paper's tables and supplementary files (Rummagene). Names were converted to human gene symbols, whatever the organism studied; row order is not kept.

Column: dmm-17-050487-s1.pdf-12-EntrezGeneSymbol
Genes (69): GBP1, MGP, CST3, SERPINE1, CCDC80, MMP19, FREM1, B2M, EFEMP1, ST6GAL2, TIMP1, MMAB, EGFLAM, FLRT2, NRP2, CFI, MMP10, LILRB4, COL23A1, CLEC11A, CNTN6, TCN2, SERPINB2, TGFBI, CNTN1, SERPINE2, LOXL2, TINAGL1, RARRES2, COL5A1, B3GNT2, TNFRSF11B, AIF1L, QSOX1, GDF15, TNFRSF1A, SERPINF1, NTN4, PLTP, LRP11, APOE, CLSTN1, ENPP5, COL2A1, HEBP1, TMEM132A, EFNB2, DLK1, CRELD1, SOD3, IL1RAP, KREMEN1, ECM1, GSTZ1, IL17B, CPA4, APLP2, COL1A1, MMP1, COL3A1, SPATA20, NRP1, AKR1B1, ENGASE, NAAA, ANGPT1, AOC1, SPOCK1, DDR1

Column: dmm-17-050487-s1.pdf-13-SPOCK2
Genes (75): SERPINF1, IGDCC4, PHYHIPL, GMPR, USO1, TSTD1, EFNA2, NDUFV2, IFI16, CXCL11, MAPK10, NUDCD3, LUM, RGMB, HNMT, FN1, APP, TTC9, ART3, G3BP2, GPD1, NCAM1, PACSIN1, HK2, GPR37, GAB1, AP1G2, UNC5B, IL11RA, CTSB, IGFBP4, ADGRL3, EPHA4, CLIC5, PIR, LOXL3, IL6R, USP15, FAM177A1, COL11A2, SMPD1, FASN, CHI3L1, IL17B, DSC2, WWC1, IL6ST, IKBKG, S100A16, MMP10, SH3BP5, FSTL3, TPP1, TNNI3, APOE, PLOD2, PLAT, RECQL, FN3K, PCOLCE, H6PD, C1S, FLRT3, NRP1, VAT1L, PDGFD, OLFM2, NID2, MMP2, RACK1, CRYZ, PKM, PSAP, PDIA4, HBEGF

Column: dmm-17-050487-s1.pdf-14-CAND1
Genes (74): PLOD3, METRNL, COL6A1, GPC2, MET, CNTN4, FSD1, PCDH10, SERPINH1, NAA50, IAPP, NUCB1, ST3GAL6, COCH, MFAP2, CSNK1G2, SORD, IFI16, CISD2, SWAP70, FUCA1, B4GALT7, EFNA1, COL15A1, APOL2, GDF7, EEF1D, SMAD4, PPT1, GAS2, LANCL1, BZW2, LRRC15, POSTN, NAB2, ADAMTSL1, ADAM23, EGF, CFHR1, GPC3, CCL7, RMDN1, NTM, SYTL4, ADAMTSL2, TXNL4B, AGRN, PDGFC, SERPINB9, PREP, CNN1, PEX14, LIN7A, DCLK1, YWHAG, NUDT9, AK1, ATP5PF, HTRA1, FN1, ROR1, F10, CD248, B4GALT1, APOE, NME7, CFAP36, PROS1, DDX6, PDLIM3, WARS1, TNC, FGF9, NDST1

Column: dmm-17-050487-s1.pdf-15-LIN7A
Genes (79): TMEM106B, STIP1, ARRB1, SHC4, ADPRS, COL6A1, PPIC, AMPD2, TIMP2, PFKFB3, NAP1L1, ANG, NRG1, PTN, RBPMS2, CD59, SDSL, FAM162A, TFPI, NUDT2, EFNA5, GATM, NFU1, C1orf198, ENTREP1, ACOT13, RPS6KA6, TPST1, RILPL2, MGAT2, UNC5C, AGFG2, FSCN1, NEK7, SNX11, GM2A, NLGN1, LANCL2, PTPN11, NARS1, SPON1, PA2G4, TRIP10, GLIPR2, TARS1, WNT5B, MMP9, STK24, HAPLN1, ADAMTS1, LMNB1, CHCHD7, DKK3, CFH, H2AC1, KLC1, UNC5D, PLXNA4, KPNA2, MFAP2, ACP1, ARFIP2, GOT2, TP53I13, HSP90AA1, TENM4, CCDC43, H2BC21, MAP1LC3A, EEF1A1, TBCB, SCARF1, H2BC26, BAMBI, HS6ST1, MDH2, PPP3R1, FKBP4, CA11

Column: dmm-17-050487-s1.pdf-16-NDUFA2
Genes (77): FGF8, H2AC11, MGAT4B, RAD1, MDGA2, IL4I1, PPIF, GDF2, SCO1, SNAI2, TFPI2, KPNA6, CRYGS, EHD1, GSN, PTPRS, PPIH, C1QTNF3, MAPRE3, PPP2R1A, NDUFAF2, HNRNPD, ACP6, NPW, HSP90AB1, HECW2, GPN1, ENPP2, USP14, HAGH, FBLN7, EIF5A, MTUS2, TFAM, CTSV, ENO3, RFK, TMX3, BGN, ART3, DNAJB4, MRPL12, NR4A1, H2BC12, CLEC3B, RBM4, TXNRD1, XCL1, NPY, PTPA, SEMA5A, UBE2S, GOLPH3L, KRTAP2-4, EIF5A2, KBTBD11, PLVAP, H2BC21, LGALS3BP, MDH2, GSTO1, PAK5, ADAMTSL1, RPS6KA3, CTPS1, TP53I3, UAP1, GSS, MBNL2, PPP2R5A, PIH1D1, DAB2, LRRTM1, MARS1, CTF1, CXCL12, VEGFB

Column: dmm-17-050487-s1.pdf-17-SERPING1
Genes (75): PRKCI, PSME1, NEFL, XRCC4, DNAJA4, WIF1, MPG, CPQ, STMN3, AGO3, SERPINA3, RBM3, BLVRB, PLCXD3, RELN, TTC1, LACTB2, IL31RA, THBS4, BLOC1S2, TIMM10B, UGP2, MICA, NPTXR, VAT1, CCT5, ARG2, C1QTNF1, RAB5C, TBCEL, ZFAND5, USP8, NTF3, COPB2, RRAS, MAP1LC3B, THBS1, PCBP2, IFNW1, TNFAIP8, TGM3, LMAN2, NAP1L4, DCTPP1, PLA2G10, MTHFD1, TNC, SEC61B, MLEC, RABGAP1L, VASP, METAP2, MAPK9, CXCL12, S100A10, CEL, LACC1, PRDX6, NEDD8, ATG4A, CHIA, PCSK7, ANXA11, SEPTIN11, PEA15, ATIC, KPNB1, PUS7, GLB1, H2AC25, CARNMT1, G6PD, PRDX3, SHC1, AARS1

Column: dmm-17-050487-s1.pdf-18-EntrezGeneSymbol
Genes (77): HNRNPAB, COCH, GLIPR2, PUS7, TLNRD1, TINAGL1, AIF1L, CFAP36, PPP2R1A, COL1A1, GCLM, SEPTIN11, MARCKSL1, SEZ6L, RAN, RAB31, AP1G2, FASN, COL2A1, MGP, CNTN1, ZFAND5, TMEM132A, CLIC5, PFKM, RHOC, MTHFSD, EHD1, DIMT1, BZW2, NTN4, KPNA2, GAA, GMPR, SPATA20, CCT5, RPS19, IL11RA, CCT8, AKR1B1, CNTN6, IGDCC4, VAT1, APOE, ANKRD1, PLCD3, ITPA, HK2, NAP1L1, STK24, TPP2, FN3K, ARF4, HEBP1, GBP1, FLRT2, HNMT, ACP1, DDR1, AS3MT, NUDT16, CPA4, S100A16, CARNMT1, PLCXD3, NAA50, PIR, TSTD1, GSTZ1, RPS20, GPD1, MAPK10, ENGASE, PREP, LACC1, PTN, ENO3

Column: dmm-17-050487-s1.pdf-19-UBE2D3_UBB
Genes (81): NRP2, USP22, MAP2K5, DNAJB4, FSD1, SERPINB9, STYX, SNX11, HECW2, EIF5A2, NAB2, FABP5, CXCL3, USP14, FTH1, WARS1, COL5A1, APOE, ATIC, DYNLRB1, GSK3A, SWAP70, IDUA, ANGPT1, PARK7, PMM2, EFNB2, ANKRD1, G3BP2, RECQL, AOC1, EIF5A, CFI, HNRNPD, RPS6KA3, FKBP4, EFNA2, CTF1, PPM1F, PFKFB3, TARS1, FAHD2A, GAS2, SHC1, METAP2, PSMD9, GALK1, NUDT9, S100A10, SOX10, RPL30, CLEC11A, PTPN11, G6PD, NAA10, GMPS, MTHFD1, TXNRD1, CAND1, PGD, KCTD10, MAPK3, DDX6, BLVRA, ELAVL2, CNN1, ADPRS, PKM, ENPP5, NEK7, YWHAG, SERPINH1, EGLN1, RACK1, NAP1L4, MAPRE3, LIN7A, TXNL4B, DLGAP4, GNE, SPOCK1

Column: dmm-17-050487-s1.pdf-20-CLEC11A
Genes (82): NUDT2, SPG21, APLP2, ITGB1BP2, PPP2R5A, TXLNA, EFNB1, UBL5, ENAH, LANCL2, DCTPP1, RPS6KA6, RAB4B, PRRX1, MLEC, DEAF1, TCP1, TBCB, PGK1, IMPDH1, BRSK2, CSNK1G1, CCN5, STMN3, GRIPAP1, PLTP, ITM2A, MLIP, NARS1, KEL, SMN1, CNN2, ARFIP2, NCAM1, SLC22A16, RAB1B, SOD3, SERPINB2, HSPB1, RAB5B, KPNB1, ZNRF3, DNAJA4, UBXN2B, TBCEL, RBPMS2, GSTO1, PDXK, STMN2, APOL2, PRKCI, LASP1, FEV, TBC1D13, NAA80, RNASE3, QSOX1, VASP, DPYSL3, CLPP, SNX15, LIN7A, CAPNS1, AGRN, CCDC80, ANKRD2, AK1, SKIL, GPN1, PLAAT4, UAP1, EGLN2, NME7, EEF1D, FUCA1, CNP, TIMP1, EEF1A1, SERPINE2, SNRPB2, RAD1, AKT1S1

Column: dmm-17-050487-s1.pdf-21-SETD3
Genes (83): GNPNAT1, DUSP28, AARS1, CSRP3, LANCL1, ZFAND1, USP15, PPME1, ACSS2, PPT1, FAM177A1, UBE2Q1, CIRBP, EIF1B, SMPD1, ECM1, KIFBP, COPB2, RPL26L1, RBM3, TRIP10, ECHDC1, YWHAG, GDF15, TIMP1, TP53I13, PDPK1, MVD, CHMP1A, EEF1G, NAT1, PHGDH, GOLPH3L, GAB1, SERPINF1, CTNNBIP1, GSTP1, PPA1, CTNNB1, LDLRAD4, STMN1, HOPX, PDIA4, KLC1, TCN2, NAAA, PPM1B, ME1, VAT1L, EFEMP1, DIAPH1, SMAD3, UNC119B, DCLK1, LMOD1, TTC9, MARS1, THEM4, CTSB, PA2G4, GAPDH, AKT1, HBEGF, PSAT1, NANS, EHD3, YBX1, GFPT2, COL23A1, YBX2, TAX1BP3, IGF2R, SRP19, PDE4C, COPS2, NAIF1, COL3A1, SNU13, JMJD6, PCTP, DEFB113, MAPK9, PDCD6IP

Column: dmm-17-050487-s1.pdf-22-RPS14
Genes (78): XCL2, DRG1, NMT1, QTRT1, GLO1, MEP1A, WWP1, PCBP1, ICAM5, INPP5A, C11orf68, TGFBI, LACTB2, MBNL1, SOX9, DENND10, SSU72, CRIP2, SAMD4B, NUDCD2, NAB1, VTN, TNNI3, CCDC69, DYNC1LI1, PRAME, SGTA, BRAF, PDLIM3, CDNF, NAPA, VCP, PEA15, EEF1A1, STAT3, SNX4, EIF2A, YY1, TPD52L2, NXT1, SH3GL2, IL17B, PPP4R3A, MAD2L1BP, ARPC3, PABPC3, ESAM, MRPL21, NUTF2, MMP1, DNAJB2, IGF1R, ASF1A, PDAP1, ADAMTS1, CTPS1, KBTBD11, PHYHIPL, NDP, PSME1, KCTD7, C1QTNF1, HBZ, KAT2A, METAP1, SPTLC1, NEDD8, TIA1, TEAD3, RAB5C, ATP5F1B, TOLLIP, HNRNPAB, PCBP2, FREM1, ABCF3, VTA1, PLOD2

Column: dmm-17-050487-s1.pdf-23-NUDCD3
Genes (83): EIF4A2, DDX19B, MPG, CCDC43, RHOQ, PIP4K2A, MYBPC3, PNPO, IL3RA, EIF2B1, CAMK2D, MBNL2, CXCL11, LRATD2, CDC42BPA, DPYSL2, AGO3, FBLIM1, THG1L, BLVRB, EEF2K, DNM2, MYL7, NTMT1, RPL5, RAB7A, SFRP5, CUL4B, DAB2, SET, C1orf198, FERMT3, DAZAP1, AGO1, SNRNP25, CARS1, CNPY4, MAPRE3, RABL3, OPHN1, STAMBP, FSCN1, CDA, POLR2M, CLIC4, PIN1, TP53I11, PCSK7, GHRH, EIF2S1, ANXA2, MCEMP1, KREMEN1, LIN7B, OGFR, ANKRA2, AIDA, SPDEF, RAB5A, RPS12, CAMK2N2, SH3GL3, CAB39, SLIT3, DUSP3, PSME2, STUB1, GSS, RAB1A, PTPA, SDSL, EIF1AY, EGFLAM, PABPN1, HIF1AN, CHMP1B, YY2, SERPINF1, MAGEA10, PGR, SNX27, CHCHD7, UNC5C

Column: dmm-17-050487-s1.pdf-24-PLAT
Genes (82): MAPK9, LOXL3, ANXA2, CTSB, TNFRSF13C, ILK, CFAP298, TCEAL5, AKT2, GIPC1, RGMB, NEIL1, GALK2, IL4I1, CRELD1, CCL18, RAC2, TRIM28, UNC5B, MVD, ZG16, EIF4H, CXCL10, FABP3, SNX3, NAGK, NAE1, ATP6V1C2, ATP6V1C1, GM2A, SHARPIN, DYNC1LI2, GFRA2, CCDC9, NCAM1, STX1B, TYW5, RHOA, MORF4L2, TNNI3, CHAC2, EIF4G2, SMAD4, SNX5, PDLIM5, MMP10, ARAF, NRIP3, AKT3, USO1, RANGAP1, B2M, SORD, BRDT, ATE1, GSR, GATAD1, HDAC8, GARS1, NPY, MAPRE1, FOXP3, UCMA, CCT7, SCARF2, RRAS, VCX, MAP1LC3B, IDE, ATP13A1, ADAMTS5, RABEP1, EIF1, PACSIN2, CACNA2D3, ADSL, PIH1D1, PTPN11, TMPRSS15, GMPR2, THOC1, WWC1

Column: dmm-17-050487-s1.pdf-25-RPL11
Genes (80): SPANXA1, PGPEP1, EFHD2, UBE2K, WDR48, VSNL1, PTRHD1, SUGT1, OVCA2, CCL25, COPS7B, APEX1, SNX12, RAB3C, HEMK2, RABGAP1L, ASPSCR1, CLEC2A, AMPD2, PRPSAP2, NPLOC4, PARVA, MAPK8, PDCL3, ENO1, DYNLL2, TXNL1, UBE2S, ACTN1, ZC4H2, PABPC4, ARHGDIB, RAB8B, NTM, AHSA1, UTS2R, RFK, GULP1, PCOLCE, VASN, ST6GAL2, ARF1, NUMB, STIP1, TPT1, IGBP1, NCALD, GABARAPL2, ACRV1, RTCA, TIPRL, SLC35G2, QTRT2, ARL1, NECAP2, RAB33A, CACYBP, HUS1, TSG101, STAT1, RAC1, PECR, LDLRAD3, SOCS3, ACYP1, AGO2, KDM4C, FUBP1, GGA1, PSMD11, GRB2, RWDD4, STUB1, FKBP3, GAGE2A, GBA1, MAP1LC3A, UBE3A, OGN, CHMP2B

Column: dmm-17-050487-s1.pdf-26-RARRES2
Genes (78): CTNNA1, PAFAH1B2, TBCC, OXSR1, AGFG2, PPIH, MEPE, CRIP1, TMOD2, TLE5, MRPL58, UGP2, MAPK13, SCRN3, HS6ST1, ACYP2, HAAO, NSFL1C, HSPBP1, WFIKKN2, ZC3H12A, FAM110A, PCDHGC3, NFATC4, PFKFB1, IL22RA2, MMP10, FAM151A, PRTFDC1, ANGPTL3, UFM1, UBE2N, TTLL12, ETNK1, SH2B3, ITGB7, SPOCK2, CLSTN1, NTF3, GIP, COL13A1, ARHGAP1, PKN1, TAFA5, CD248, CPVL, SMAP1, ALAD, RPS7, IL11RA, FLRT3, ASCC2, PAX4, KIR2DL4, ZFAND2B, ENO2, MIEF1, UFC1, NUDT5, AHCY, PCNP, SH3GL2, PGA4, TAGLN, ICAM5, MMAB, DDX19A, IL17B, SPOCK1, KISS1, CFHR1, HSP90AA1, CPM, SOD2, EHD4, GALNS, WNT3A, ZHX1

Column: dmm-17-050487-s1.pdf-27-UBE2J1
Genes (77): SERF1A, FGF4, PYCARD, PTPRD, SNRPA1, TPT1, RPAIN, SAP18, EFNA5, HLA-E, TMEM70, HARS1, BNIP3, CCL24, KLHL41, NPTN, TAGLN, CTNNA1, DSTN, VEPH1, HOMER3, VIT, SNX8, TCEA2, ASAH2, POLB, PEBP1, PCSK1N, HNRNPK, KRAS, UGT2A1, CD1D, IKBKG, NUB1, XCL1, DTNA, APOE, PPP1CC, IL15, TFPI, IRF3, AKR1A1, MAPK1, KHSRP, CKS1B, IFI16, SEC61B, FGFRL1, TEAD4, TMX3, PKN2, DCTD, NLGN1, TNS2, UBB, CPTP, TIGAR, KNG1, RIC8A, USP12, CA5A, ARL3, CHCHD10, OLIG1, SNUPN, PACSIN1, UBE2W, OCLN, TNFRSF1A, TWF2, NID2, ZNF329, ROR1, YES1, CWF19L1, EIF2S2, DBNL

Column: dmm-17-050487-s1.pdf-28-NUDC
Genes (82): PPP3R1, TSSC4, PTK7, CYRIB, ZNF566, NTRK3, ARL15, ARPC2, CDH23, TMOD3, CAMK2B, SH3BP5, REXO2, DAO, PAFAH2, ZNF410, POLR2K, ASF1B, HSPA2, CHP1, KARS1, DDX39B, NUDT15, JPH1, KIR2DL4, IDI1, MAD1L1, BRMS1L, FXN, POLR3F, RNF122, CPLX1, TTPAL, LCMT1, ADGRL3, UBE2H, HAVCR1, GEMIN7, DERL1, XRCC4, UBE2Q2, SNTB1, BTNL3, GSK3B, RAD23A, ATG4A, ULK3, CRKL, AASDHPPT, LILRA5, CROT, THPO, BRD1, WSCD2, H6PD, CUL3, CDC34, GRID2, EFNA2, CSRP1, ATXN3, SULT2A1, UBLCP1, CDH3, RPS27A, CEACAM21, ZRANB1, DEF6, LYZL2, VEPH1, GRK2, LUM, HS3ST3B1, UBC, PIP4K2B, MEMO1, USP8, DR1, PRDX6, CPNE7, IFI16, NCK2

Column: dmm-17-050487-s1.pdf-29-CHI3L1
Genes (83): MFNG, KLF4, KPNA5, CAPN3, GNLY, SIRAL1, ARHGAP6, BOLA1, KRT72, TCEA1, IFNGR2, RNF114, MYCBP, PRCP, NANP, BUD31, SHANK1, PSMD6, SEPTIN3, ARL5B, IMMP2L, MACROD2, CNTN4, CNTN3, POLR2E, RRM1, ARHGAP1, GSTP1, C1QTNF4, POLE2, GDAP1L1, PWWP3A, NSF, GZMH, RANBP1, OSBP, SPAST, CBX1, LMAN2, SUMO3, PPA2, YWHAH, CTAG1A, ATOX1, LILRA6, PHETA2, CTRC, CRK, HOMER1, PSMD5, ARFGAP2, ARRDC5, ZYX, SMAD2, SIGLEC14, SRC, GABARAPL1, ITGA11, UBE2D3, SYNCRIP, LRP11, IL12B, CST3, TIMP1, PFN1, CLUH, NRBP1, USP4, PITPNA, MICA, HSPA1A, DTNBP1, SEMA4A, BATF3, COPS5, DCXR, CASP3, HSPA8, MFAP2, LOXL2, PHPT1, MICALL1, SMURF2

Column: dmm-17-050487-s1.pdf-30-BICD1
Genes (76): SVEP1, HMGB3, ANXA1, PLOD3, ST13, LIMK1, CNTN5, KLK5, ABI3, FCRL2, DNAJB6, TIAL1, HDAC2, RAMP1, RSPO2, GGA3, MMP19, TNNT2, FN1, TGM3, THRB, UBE2M, EPHA4, HMGCS1, VSIR, MAPRE1, SLBP, B3GNT2, PLXNA4, PNLIPRP2, APOD, CARD19, GRM4, RAB6B, EDIL3, RPS6KB1, UNC5B, POU2AF1, ASAP3, FZD4, CNTF, SELENOM, PCDHAC1, GAGE2B, GSTA1, CRYBB1, B3GAT1, PDLIM1, SERPINA3, SMR3A, KLF9, DPCD, PRSS22, GFPT1, YWHAB, UBQLN4, S100A14, YWHAH, TRIM3, FTL, UBE2Z, CINP, NOTUM, TEX29, IFNAR1, DKK2, EFNB2, SYT17, TGFBR1, KIF16B, HAGHL, VPS4B, ERCC1, FCGR3B, CSMD2, LCT

Column: dmm-17-050487-s1.pdf-31-TPRKB
Genes (84): EIF4EBP1, NSMCE2, PCDH10, RAB14, BGLAP, OLA1, SEPHS1, TCEA3, POP7, ARFIP1, ACO1, UBE2E3, UBAC1, ALDH3A1, OSTN, NUBP1, CD8A, SLPI, AKR1D1, PGP, PSMA3, CAPSL, KCTD17, TGIF2LY, GRN, DSTN, SSMEM1, ACP3, TMEM234, CDC42EP4, GUCA1A, SERPINB5, TUFT1, CREG1, UGT1A8, MTMR7, IL6ST, TPP1, DPT, HTRA1, MGMT, POMC, LSP1, EIF3B, DAG1, CD163, UBE2V2, ARL6, CRADD, NT5E, PDGFD, SMIM13, SIGLEC6, CHD7, PRKAR1A, NDUFAF8, BMI1, ZKSCAN7, RAB11B, NPPC, CEP41, CLIC4, GP6, KIR2DL1, PPP2R3A, EGFL6, BPIFA2, CDK2, ANGPT4, COLGALT1, CTSV, CA12, TRMT112, HNRNPF, TYRO3, CDNF, OLR1, MYL6, DLG2, UBB, CSRP2, FCRL4, MTHFS, CRIPT

Column: dmm-17-050487-s1.pdf-32-FCRL3
Genes (84): CADM2, IST1, PLA2G5, RILPL1, SNX16, GLUL, EPHA2, TMEM108, SEMA6C, ERC1, EIF3G, RPS27A, CD5L, NONO, UBE2V1, FLI1, MVB12B, POLE3, DIABLO, SARS1, ELAC1, C8G, JPH4, STXBP6, PAK4, GPI, NECTIN2, PCDHB10, DFFA, XRCC6, AP1S2, LCP1, PCYOX1L, UGDH, LILRB2, HNRNPH1, NUDT16L1, ACBD6, WFDC2, HSF1, ADAMTSL1, PLAAT2, RDH12, SPI1, MFAP2, UFD1, TAPBP, RNASE3, PUF60, ULBP2, RPE, HSP90AB1, UBA6, SEPSECS, HDGF, UMOD, GUSB, CLEC4G, P4HB, DCK, CIAO1, PLEKHB1, NLGN1, YWHAB, C16orf54, LYVE1, EIF4A2, GADD45GIP1, ASL, MAPK14, GJA1, HMBS, NKIRAS1, KLRF1, NSUN6, SCLY, GUK1, PSAP, TRIM9, BCL7A, NCOA7, IAPP, EGF, RRM2B

Column: dmm-17-050487-s1.pdf-33-MORF4L1
Genes (79): SIGLEC14, INHA, SPATA31D4, PILRA, CCNB1IP1, PPP1R2, IRF6, LZTFL1, GPC2, FZD7, RDX, ADAM9, USP21, NAGPA, HNRNPA1, ST3GAL6, PUDP, LAIR2, POMC, PROS1, ART3, TNFRSF17, EIF4G1, GNLY, DNAJC4, NODAL, PPIE, CERS5, APOE, UBQLN2, PLCG1, CDC37, ABHD14B, TOR1AIP1, GPC3, CXorf38, SPAG7, MAGED1, FABP3, TNFRSF11B, GPR107, NRP1, UTS2B, HAPLN1, SPRN, IL2, GLIPR1, FKBP14, PURB, B3GALT1, SLAMF8, BRAT1, PCDHGA2, INPP4B, HSPA6, RAB6A, COMMD1, OTULIN, HEPACAM2, CD200R1, EMILIN3, TPI1, DSG3, LRRK2, FAM3B, CD5, STX7, GCKR, ENTPD5, PDCD1, FGF1, PAICS, CBL, MSN, TRIL, BECN1, CSNK1G2, GDI2, SOCS7

Column: dmm-17-050487-s1.pdf-34-RAD23B
Genes (76): CCL19, MLYCD, LRRC4C, SIRT2, ASAP2, RPN1, IL17A, UBL7, PDRG1, BTK, ANXA7, PCNA, RPL12, CD4, PTPRS, MAPT, SPINK6, LRRC4B, TCF21, PSMG2, RILP, RBMS1, GTF2A2, YAP1, IFNW1, AZU1, CAMK2A, LRP1B, PDGFC, ALPL, RWDD1, DYNLRB2, SRM, BAMBI, CCL27, MGAT1, TMEM52, GNRH1, LDOC1, PAWR, CAST, HDHD2, PBRM1, GABARAP, CD46, EPOR, MAP2K1, RPS5, CAP1, ADGRD1, SAR1A, TACSTD2, TNFRSF9, AMPH, PFN2, DLK1, LTF, OLFM2, NRG1, RELN, GDF2, CD14, PDILT, CHN1, HNRNPA1, ATG4B, ARL9, GPHN, IFT38, PGAM2, ISG15, EPB41, NACA, FZD2, SGSH, CMPK1

Column: dmm-17-050487-s1.pdf-35-KYAT3
Genes (81): EIF4A1, BAD, RS1, GPNMB, IGFBP1, TNFSF12, ADRM1, GP1BA, JOSD1, CARTPT, ARFGAP1, SAT1, LCK, GABARAP, UBE2E1, BRF1, HJV, EED, OPRPN, HYAL1, COQ9, LIMD1, CLEC12A, FCRLB, ANXA7, MARVELD2, CGA, HYPK, HIPK3, YWHAZ, PRMT1, ISG15, KPNA6, CFHR5, UBE2D4, LOC102724197, CTSD, EXOSC8, CLIC1, IL12RB1, HPRT1, VPS25, NAXE, AKT1, MOB4, IL7, EPB41L1, MKX, IGF2R, DSC2, DEFB107A, CACNB3, GGH, EIF3M, DBI, ARTN, TNFAIP1, FCHSD1, ACP6, EWSR1, CFD, PIM1, FURIN, HSH2D, SNRPA, RSPO1, CCDC51, LYRM1, RAB11A, TNC, LRFN2, DBNL, FXR1, RORC, DLK1, SSR1, PPCS, CCDC59, THBS2, LRP2, VPS28

Column: dmm-17-050487-s1.pdf-36-WFIKKN2
Genes (84): CLTA, MAP2K4, TFF2, IL31RA, NHEJ1, SNX1, COL8A1, SPTAN1, FGFBP3, FGF8, DTD2, LILRB4, PXDNL, BLNK, SLC3A1, UBE2G2, TTC17, AFAP1L2, PHF3, PRSS57, IL22RA2, ERH, LRRC32, PLA2G2C, APCDD1, SKP2, ITGB6, SFTPD, ASB9, GPR37, SPACA1, CTCF, BAP1, PLAAT3, LCK, ATP1B4, BRD4, DEFB110, KIRREL1, ANG, ADAMTSL1, PKD2, DDRGK1, TATDN1, NT5C, SNPH, PLPBP, PDCD5, IL4, TNC, NGDN, IRF9, GLRX3, ERCC4, S100A5, PGM5, CHMP4A, AP2A2, HSPA1B, POSTN, SSNA1, PTPN2, RAB21, MOSPD1, OXT, APP, ENTREP1, ICA1, SYTL4, MZB1, FAM162B, TP53, SPEF1, CCDC89, LCORL, SHC1, UROS, CAMP, EFNA1, ITGAL, CRYZ, PIAS3, ETV7, FHIP2A

Column: dmm-17-050487-s1.pdf-37-ZNF774
Genes (81): TCF24, TAF15, AP1AR, PLA2G10, VIL1, RASSF2, PRKAR1B, UBE2I, CAPZA1, CYP2C19, RFNG, ADH6, DNAJC5B, NT5C3B, CCM2, CPLX2, SEPTIN10, KEAP1, SERPINE1, NTM, IL26, PPP2R5D, PSMA7, ST6GALNAC3, PALMD, MAGIX, LY6G6C, L3HYPDH, HSPA1A, CD6, GREM2, THY1, NARS2, FGD2, TPPP2, DPP10, TAGLN3, WFDC10B, GDF7, PDCD4, DSC3, AHSG, MAGOHB, SMC3, SV2A, PLCD1, PAK5, SUSD3, CRIM1, COX6C, LRP4, MRFAP1L1, ST3GAL2, NAMPT, TIAM1, FAM163B, TAFA4, SHD, BCL6, MET, DCUN1D1, SERPINC1, IP6K1, MFAP5, VAMP4, IFNA7, ELAVL1, SDHAF2, CDH15, VCAN, IL1RAP, TNNT3, GPCPD1, UBE2G1, TRDMT1, KCNMB3, CDHR3, USP46, SPON1, TATDN3, ICOSLG

Column: dmm-17-050487-s1.pdf-38-NATD1
Genes (79): PQBP1, ANOS1, DIXDC1, HERC1, RXRA, ADAMTS6, WNT16, TAFA2, AIF1, TNFSF14, CFH, BEX5, HMGB2, GRHPR, PSPN, CRACR2A, SMCO1, PRDX5, ALDOA, TTC1, GBA3, TRABD2A, FAS, DPEP1, PGK2, ELL3, SCARB1, INPP5F, VSX1, VEPH1, GAL3ST1, TRAT1, NME2, HTR6, DCP1B, JUND, A1CF, DPP7, PTP4A2, TBK1, KCNE5, TXN, IHH, ACAN, PRXL2A, BIRC7, GSTM3, HES3, PRSS3, PIWIL1, COMMD5, ARSK, GH1, GRP, VAPB, SIGLEC11, IDH1, UBXN4, GCG, POMC, KLHL2, MYOC, VPS26A, ABL2, FKBP5, LGMN, MRPL34, TNFSF10, BLMH, IL17RA, OBP2A, A4GNT, MAPKAPK3, ID2, NT5DC1, PDXP, ISCU, CD300C, MANSC1

Column: dmm-17-050487-s1.pdf-39-CLIC3
Genes (77): KIAA0040, FABP6, LRRN1, SLC16A3, FUT3, MDP1, UBA3, CILP2, RPS4X, LIPK, LYPD8, SDC3, CTRB2, LRRFIP2, FCN1, VARS1, HNRNPA2B1, ROCK2, LRIT2, EPDR1, TRIM54, CD70, FNTA, IGFALS, PIP4K2B, PCNA, GMDS, HNRNPR, CLEC3B, MAGOH, TES, AOC3, BGN, ALPP, NFYA, GRIK2, NLRP4, DDAH1, FTO, DUSP23, DLK1, CYTH1, OTOR, SSX4, MYORG, GDF7, CHST3, VBP1, EOLA1, SLC30A5, UNC13A, MAD2L1, SETBP1, BTLA, STK10, HCK, TTC17, ADSS2, TRAPPC2, OSCAR, SCFD1, LYSMD3, SCT, PILRA, PPIL1, DAG1, CCDC134, CXCL11, PRDX1, FCAR, SOSTDC1, ENDOU, TNRC6B, PTH, TEF, GLRX2, EFCAB14

Column: dmm-17-050487-s1.pdf-40-IGKV1-5
Genes (80): ZNF415, ZFP91, SYT11, ADAM8, PIN4, SPANXN3, TXNDC5, TTN, GALNT3, IL2RG, ERLIN1, UNC5B, CANX, SCARF2, TXNRD3, TAFA3, ADGRF1, COL18A1, PLA1A, HDGF, CASQ1, ELK4, TMED4, THBS3, H2AZ1, POSTN, GPC1, TSLP, CUL1, TMEM167A, USF1, LRIT3, SRFBP1, ADK, SYT12, CASP4, NRAS, SGF29, CDK20, TRIM55, HSPA1A, C18orf32, CASK, CCN1, TLN2, C1orf115, CCDC50, CDC25B, ART5, ELAPOR1, SPON1, CD2, CABP5, DHX58, SERPINB13, TRUB1, RMDN3, FAP, FAM24B, SPART, PDK2, RNPC3, RNF41, CNOT1, WNT5B, LRRC59, CYTH4, SHISAL2A, CRISP3, HEXIM1, NEGR1, SETD2, NT5C2, FTMT, PTPN4, MTAP, EPS8L3, TBCA, PRKCG, IFIH1

Column: dmm-17-050487-s1.pdf-41-SLC26A7
Genes (80): MOCOS, GPC6, RELL1, IL2RB, NVL, LDLRAP1, IQCF1, ESD, CD70, IL18R1, FSTL3, DTYMK, CKM, GFAP, TNFSF4, CA6, DAXX, MANBA, CD247, CRTAM, CFHR3, CALCB, SH2D1A, FGF19, PON1, CD44, CD9, MREG, PRPF18, NRXN1, CYREN, FDCSP, FKBP6, SULT1E1, CDK2AP1, EPS8L2, CD244, SPTLC2, PLVAP, COX5B, ELMO2, SPATA46, SIGLEC5, PSG1, S100Z, IL9, ABRAXAS1, ULBP2, SRRT, HGF, RRM2B, UBA7, OTUD7B, SHISAL1, ZPBP2, KCTD6, GP5, DNMT3L, ZWINT, STARD7, FOXC2, UNC93B1, CST6, ADSS1, SELP, TNC, FCAMR, TIGIT, SEMA3B, SEPTIN1, MPL, ATF3, PDE7A, NUDT7, NR1D2, C2, CST4, SPINK1, DMTN, FRG1

Column: dmm-17-050487-s1.pdf-42-CELA3B
Genes (77): F7, UBE2T, TMCO5A, ELF5, FETUB, HDGFL1, GUCA2B, SIAH1, TP63, CD86, INIP, SUMF2, SPATA33, CSF1R, CYSRT1, DEFB116, WDR26, VCL, CXCL12, TAC4, CHST4, KIF3B, ADGRE5, TPSG1, HSPA1A, EPN1, SIRPA, EMC10, ENTPD6, UBQLN3, UMODL1, RTN4R, SCAMP5, PIEZO1, NELL2, PSIP1, NECTIN4, RET, ABCD4, MBTPS1, ATP1B1, NTAQ1, CDK2AP2, AGFG1, SELE, NPM2, MECP2, C22orf15, CCL20, RBL1, TRAPPC4, ABHD4, USP5, TGM1, INSL6, DMKN, BLOC1S6, PCMT1, VAV3, RBP4, FGF8, AGAP3, SRSF6, NDUFB8, IFNA1, NDUFAF1, RAB2A, IL31, DTD1, ENPP2, PARP16, ALDH7A1, ZNF75D, BAG6, DDX25, EFHD1, STX4

Column: dmm-17-050487-s1.pdf-43-CLPS
Genes (77): BPGM, FGF23, FGL2, MYB, GET3, NGRN, CHST1, PDGFRB, CHMP3, TMEM237, APTX, GDF9, TALDO1, CTDSP1, MDM2, TTC33, MPI, GPC5, ENSA, GPT, B4GALT1, GALNT2, COA3, NECTIN1, PTTG1, APOH, UBASH3B, RMDN1, TK1, ERO1B, SLC25A18, PFDN2, LILRB1, DGKB, LPO, NDUFA5, KAZALD1, TMEM154, CCDC149, PCDHGC5, NIT2, C1QTNF9, RBM23, IGFBP4, LRP1, RNF148, ZBP1, ITGAM, IL1R2, CCNH, NSMCE1, PADI2, MAT2B, FAM20C, CREBL2, LRRC15, AMY1A, MIF, UTS2, MYDGF, RGS16, IL38, ADGRB3, IFNA21, CA2, PLG, CATIP, TESC, CCL11, BTN2A2, MPZL1, IL6R, ARHGAP30, LCNL1, PTGR2, CSNK2A1, NMU

Column: dmm-17-050487-s1.pdf-44-CPB1
Genes (76): SLAMF9, STX6, CCL13, SEPTIN5, CCDC126, MYL5, LRTM2, IGDCC3, ADAMTSL2, DSG2, CA9, FBXL5, CNGA2, GSN, GNS, MEIG1, C5, NLGN2, CAV3, SMNDC1, COL15A1, PMPCA, GUCD1, SULT1A3, AOC2, PF4V1, HTR7, ALKAL2, SLIT2, CRYAA, TBCE, SIRT1, CYB5R4, SETMAR, MITF, AKR7A3, KLRF1, SYT7, TERF1, SHC4, MTPAP, NET1, CLXN, TGIF2LX, ESM1, SUMO3, TBC1D28, ASTL, TREM2, ISLR2, SERPINA11, RGS14, DTNA, WEE2, SRXN1, RABEPK, CDKN3, ERBB2, FAM162A, ALDOC, IL24, CFHR1, CSF2RB, AZU1, IL7, MRPL2, SNRPG, GCNT1, MFAP1, LRRC37A2, BPI, FANCL, RPS25, ALDH3B1, FNBP1, COLEC12

Column: dmm-17-050487-s1.pdf-45-None
Genes (83): FDPS, NRP1, CDH13, TYRO3, PSMA5, ABCC6, SLIT1, CXCL14, UBXN4, DRAXIN, TRAF4, ALPG, NCF1, C1QL3, BDNF, PFDN4, NDUFS4, CEBPB, ETHE1, ENG, APPL1, RAB3D, HSPB6, TFF1, IRAG1, CDK15, TPST1, DUSP19, KLK15, KLHL40, RAP1GAP, ABR, SPINK7, CXCL12, ANTXR1, ZNF180, DPY30, CFHR2, NCBP2, DAPK3, CPQ, GLT8D1, SCARB2, GTF2I, C11orf87, SEMA4F, SNRPE, ADAM23, KLHL3, CNTFR, SNAI2, PGLS, PRRT2, TOR4A, MPO, WDR5, PRPSAP1, DPP4, EMG1, RSPO1, METTL24, HMGCR, F3, TFPI2, HAVCR2, VMA22, PAX8, VAMP2, APEX2, ATL3, SSB, BAG5, TRIM5, TCEAL2, BTN2A1, HSPA1A, RYBP, OASL, PHF6, NUP98, CCDC134, COL6A1, INHBA

Column: dmm-17-050487-s1.pdf-46-CLEC10A
Genes (82): CSF2RB, MXRA7, BTK, HEY1, XYLT2, STX1A, PYDC1, LDHC, PFDN5, SATB1, FAM20A, TREML2, ITPRIPL1, MYL12B, CNOT9, LILRA1, LRIG1, KIAA2013, GRAMD1C, HMOX2, AXIN2, MINPP1, IFNAR1, UCK1, ANKRD27, ZBTB33, HINT1, AGXT, SYNJ2BP, PSG3, PROC, POU2F1, PLA2G2E, FAM174A, CD93, SHMT1, DMRTB1, GH2, APOBEC2, PIP, SENP1, ITGA2, RIPK2, FBLN7, EDN1, IL5, PPIC, MVP, CD300E, ARHGAP5, LIN7B, APBB3, IL36B, COL6A1, EEIG2, ISL1, LRRC4, PODXL2, PRKACA, CHST14, RAB24, PIPOX, DPYSL4, SLC6A16, MOB1A, BMP2, S100A8, GSK3B, DOC2B, KIRREL2, ERLEC1, KCNIP3, URM1, PSME3, LHB, AARSD1, MEIS2, PEX5, GRB7, ANAPC7, MEOX1, SAA2

Column: dmm-17-050487-s1.pdf-47-FLT3LG
Genes (84): GABBR1, DEFB103A, CSNK1A1L, GNAQ, MATN2, CPE, C1orf185, KLK9, MATN3, NEFL, INPP5D, RACGAP1, SEMA6C, TREX2, IL7R, BGN, ESAM, B4GALT7, NUP210L, RSRP1, QKI, AMOT, SNAP29, PGLYRP1, TMEM132C, BTN3A3, PCDH1, B4GALNT1, UGT1A1, C1QL4, UST, CDKN1A, CNTN2, ZBTB7A, CLMP, DCLK3, CD93, SERPING1, DDR2, CDKL2, AP1B1, MINAR1, HS6ST2, CTSK, CNGB1, CD300LF, RPLP2, OMP, MUC16, SYT13, CD69, DCPS, HSD11B1, CCL15, GNGT2, DDHD2, CTRB1, ZNRF3, TIMD4, LRP5, CBX5, GCDH, DUSP21, EHD2, EXOSC3, EID3, MOB1B, SCUBE1, GOLM2, IL18BP, RNF8, NTM, MRI1, NPNT, ERBB4, BIRC3, TIMP2, GJA8, COMP, DEFB108B, PTGS2, NFKBIB, CHMP6, LAG3

Column: dmm-17-050487-s1.pdf-48-CBLC
Genes (81): RGS1, MUSK, EDDM3A, APOL1, ELAPOR1, TMEM167B, NME8, ATP6V1F, MRC2, CAPN2, RAB18, HLA-DQA2, KCNN1, CXCL16, AMY2B, KCTD4, TANK, CILP, TXNDC11, GSKIP, LRRC75A, CREB3L2, CPNE1, GPT2, NDEL1, BMP1, ZNF34, PLA2R1, DHFR, DAPK1, IFNGR2, NRG3, IL17RD, UCN3, DEFA1, RBM4, EHF, CBARP, METTL3, VAMP3, NHLRC2, HMX3, TPMT, YWHAE, CBFB, UNC13D, ASMTL, LRSAM1, FGFR2, COPS8, EFCAB14, CD82, ABHD12, HEY1, HIBADH, LRIG3, RBBP4, XPO5, XPNPEP1, TMEM119, MDM4, C4orf36, ROBO1, SF3B6, ESRRA, PCLAF, OAS1, LMNB1, DOK2, HSD17B14, CNTFR, CCDC90B, ASGR2, MSMB, PEAR1, CSTB, MYZAP, MASP1, TGFBR3, NPEPL1, CHEK1

Column: dmm-17-050487-s1.pdf-49-HSPA1A
Genes (79): DLX2, QSOX2, SHBG, TBPL1, CASP2, GTSF1, EPHB4, FOXL2, OLFML3, STAU1, PYY, VSIG2, LNPK, CACNB4, F5, BCL11A, B4GALT6, UNC45A, FLT3, LRTM1, GGT5, IBSP, CA10, ARRDC3, ACSF2, TNXB, ST8SIA6, ERAP2, TPSG1, CCL16, SBSN, SLAMF1, CD274, HGS, YJU2, BMF, GPT, DDIT3, GIPC1, SEMA3G, OSM, LGALS7, PTCHD3, SNRPD3, CSNK2B, COX7A1, HP, CES3, XRCC1, BST2, NLGN1, NRXN1, LCN1, EPO, PRG2, PDGFC, BTN1A1, NAPG, PRG3, TEPSIN, NT5C3A, METTL1, ARHGEF1, CPZ, PAGR1, HSPA1A, THSD7A, NARF, TSEN34, TFR2, DEFA5, PNLIP, FAM171B, MPIG6B, LILRA5, ROGDI, CASP8, PLXNB2, SPAST

Column: dmm-17-050487-s1.pdf-50-C3
Genes (76): MSR1, TAPBPL, FLNA, ULBP1, USB1, DMRTC2, N4BP2L2, DEFB106A, IL10, RIGI, PLXNB2, CLN5, GXYLT1, KLB, IFNB1, DCTN6, RAG1, HP, RBP5, SCIMP, DECR2, QDPR, GTF2F2, B3GNT6, TRAF4, CD34, B9D2, ICAM4, MBD1, DNAJB13, LDHB, LGALS1, HS3ST3A1, ADI1, ASIC4, SPINK9, HPGD, ZNF334, VSIG8, CTHRC1, ZWILCH, B3GAT3, CCN2, CLU, UBA2, MYC, RNF150, WNT16, FAS, CD226, SMIM24, IRF1, CD48, PTK6, ZFP36, C1GALT1C1, COL25A1, PHKA1, SFRP1, UGT2B15, KIR2DL3, KLK11, PIN1, TNFAIP3, ENTREP1, STAT1, HRK, DEFB115, TAF12, SLTM, PNPLA2, SPRED1, TMOD1, SHCBP1L, MEF2C, KL

Column: dmm-17-050487-s1.pdf-51-SFRP1
Genes (78): PGAM1, NECAB3, EMC1, EPS8L1, HOMER1, BMP6, TNFSF8, IFNA5, NR4A1, FCGRT, NDUFAF3, KXD1, CTSA, OCIAD1, WNK3, MESD, CRYGD, TREML1, CHRNB3, LAMA4, C5orf46, PTGDS, RBM18, FGF2, PAX3, SERTAD3, MAP3K10, POGLUT1, TYRP1, DBNDD2, LILRB5, SYT9, KCNAB2, HBE1, ARPP21, NMNAT1, MNX1, CHKB, MYL12A, NOG, GMFB, THAP4, ROBO4, IFNA8, PEF1, KIRREL3, LRP12, TRAPPC6A, HNRNPA0, APLP1, FCGR1A, NOTCH2, HEPACAM2, PTK2B, BLOC1S1, SUN5, LAMA3, ROR1, ATXN10, IFNL2, C17orf78, MSANTD2, ZHX2, TMX1, VANGL1, LCE3B, PLK1, KIR2DS4, BROX, BCL2L2, KRT7, NPS, UBE2D3, ARL4D, ZCCHC17, FHIT, S100A12, IGFBP2

Column: dmm-17-050487-s1.pdf-52-DTX3L
Genes (69): DESI1, WWP2, XAGE2, CXCL13, KLRC4, PMF1, SERPINA6, CTAG1A, ADH5, IGSF3, PIK3IP1, PHF11, MXI1, DEFB125, SIRT5, TENM4, SIRPB2, ENPEP, APOD, SEMA5A, NECTIN3, SIGLEC8, BCL2L10, CCNB2, CAMKK1, TOR1AIP2, JAML, MGAT4B, NUDT11, SLAMF6, LRCH4, HAVCR2, HSD17B7, OTC, NANOG, RTN4RL1, BST1, CDH6, KHDC1L, METTL26, IL18RAP, SERPINF2, NLGN3, ZBTB10, HCCS, YAE1, ACRV1, TIPIN, CD3E, MED20, BACH1, EIF1AX, CCK, SFN, LAMC2, RRAD, FOXM1, JAG1, FGFR3, DSCC1, HGFAC, COL1A1, CHST6, CSTPP1, FGF10, COMMD8, IFNA14, MYL3, CLEC1B
